Paper: PMC5474285
Source: Rummagene, which extracts columns of genes from supplementary tables. Genes are given as human symbols even where the study used another organism, and not in the table's order.

Column: 4198035.f1.xlsx-table_s2-Samples
Caption: Supplementary Table S1 showed the ADME profiles of 57 compounds in PR, and supplementary Table S2 demonstrated the mRNA expression profiles of 179 of 182 genes
Genes (178): ABCC2, ACE, ACHE, ACP1, ADH1C, ADRA1A, ADRA1B, ADRA1D, ADRA2A, ADRA2C, ADRB1, ADRB2, AKR1B1, AKR1B10, ALOX5, ALPI, AMY2A, AR, ATF2, ATP1A1, B4GALT1, BAX, BCL2, BCL2L1, BIRC5, CA12, CA13, CA2, CA4, CA5A, CA9, CALM1, CASP1, CASP3, CASP8, CASP9, CCL2, CCNA2, CCND1, CCND2, CD81, CDK2, CDK4, CDK6, CDKN1A, CHEK1, CHRM2, CHRM3, CHRM4, CHRNA2, CHRNA7, CHUK, CREB1, CSF2RA, CTRB1, CTSB, CXCL8, CYP51A1, DHCR7, DPP4, DRD1, DUOX2, ENPP7, EPAS1, ESR1, ESR2, F10, F2, F7, FASLG, FASN, FGF1, FGF2, FOS, GABRA1, GABRA2, GABRA3, GABRA5, GAP43, GPBAR1, GRIA2, GSK3B, HERC5, HMOX1, HRAS, HSD11B1, HSD11B2, HSP90AB1, HTR2A, HTR3A, ICAM1, IL1B, IL2, IL6, INPPL1, JUN, KCNH2, KCNMA1, KDM4A, KDR, LITAF, LTA4H, MAOA, MAOB, MAP2, MAPK14, MAPK8, MAPK8IP2, MCL1, MIF, MMP1, MMP10, MMP2, MMP3, MMP9, MTOR, NCF1, NCOA1, NCOA2, NOS2, NOS3, NQO1, NR3C1, NR3C2, NRAS, OLR1, OPRM1, P4HB, PDE3A, PECAM1, PGR, PIK3CA, PIK3CG, PIM1, PKIA, PLAU, PLCG1, POLA1, POLB, POLG, PON1, PPARD, PPARG, PRKACA, PRKCA, PRKCG, PRSS1, PTGER3, PTGES, PTGS1, PTGS2, PTPN1, PTPN2, PTPN6, PYGM, RELA, RXRA, SCN5A, SELE, SLC28A3, SLC37A4, SLC5A1, SLC5A2, SLC5A4, SLC6A2, SLC6A3, SLC6A4, SLCO1B1, STAT3, TGFB1, TNF, TOP2A, TP53, TPH1, TYR, TYRP1, VEGFA, XDH

Column: ECAM2017-4198035.nxml--Gene_name
Caption: We found out that there were 23 common genes (**Table 3**)  Highly expressed targets in Crohn's diseaseABCC2AKR1B10ALOX5CALM1CDK6CXCL8EPAS1FOSGABRA2GSK3BHMOX1ICAM1IL1BIL6MMP1NCOA1NOS2NRASPIM1PKIAPLAUPTGS2STAT3TPH1
Genes (24): ABCC2, AKR1B10, ALOX5, CALM1, CDK6, CXCL8, EPAS1, FOS, GABRA2, GSK3B, HMOX1, ICAM1, IL1B, IL6, MMP1, NCOA1, NOS2, NRAS, PIM1, PKIA, PLAU, PTGS2, STAT3, TPH1
